Paper: PMC10643774
Source: Rummagene, which extracts columns of genes from supplementary tables. Genes are given as human symbols even where the study used another organism, and not in the table's order.

Column: 11357_2023_814_MOESM1_ESM.docx-1-Nearest_gene
Caption: the largest of GWAS studies with predominantly European ancestry participants were used (Supplementary table **1**)  Supplementary file1 (DOCX 620 KB)
Genes (15): ANO5 APOH BCL2 DDIT4L GDF15 LRRC25 MYO10 NPPB NSF PPFIA4 RARB SART1 SYNPO2 TRAM1 TTLL7
